Paper: PMC5091613
Source: Rummagene, which extracts columns of genes from supplementary tables. Genes are given as human symbols even where the study used another organism, and not in the table's order.

Column: gfw045.nxml--Unnamed_0
Caption: IS significantly down-regulated the expression of CD40, CD80 and CD86 on M**1**  Expression of CD68 (M1/M2 marker), CD40, CD64, CD80, CD86 (M1 markers), CD14, CD16, CD32, CD163, CD206 (M2 markers) on macrophages and calcein fluorescence intensity of M1/M2 macrophages after in vitro differentiation of monocytes under stimulation with IS, SFG, FCM and IIM0.133M1 macrophagesCD68CD40CD64CD80CD86CalceinM2 macrophagesCD14CD16CD32CD163CD206
Genes (8): CD14 CD163 CD40 CD68 CD80 CD86 FCGR1A MRC1
